Source: Rummagene, which extracts columns of genes from supplementary tables. Genes are given as human symbols even where the study used another organism, and not in the table's order.

Genes (5): ICAM1 TJP1 IL6 GAPDH B2M
Column: nihms-2132382.nxml-Table_1-Gene

Paper: PMC12828330
